Paper: PMC12791019
Source: Rummagene, which extracts columns of genes from supplementary tables. Genes are given as human symbols even where the study used another organism, and not in the table's order.

Column: 41417_2025_Article_980.nxml-Table_1-Gene
Genes (27): LIG4, COMTD1, ZC3H7A, MAP4K4, MCM9, PKMYT1, YY1, HDAC2, KEAP1, BRCA2, MSH2, TERT, SMS, E2F6, CHMP2A, NDUFS8, PRKDC, LRP8, SMPD1, USP21, CYP19A1, MCM8, MLH1, HSD17B10, ERCC4, MET, BORA

Column: 41417_2025_Article_980.nxml-Table_3-Function_associated_with_various_genetic_components
Genes (8): SMPD1, COMTD1, KEAP1, HSD17B10, NDUFS8, LRP8, SMS, USP21

Column: 41417_2025_Article_980.nxml-Table_3-Mediation_of_metabolism
Genes (8): TERT, PKMYT1, CHMP2A, HDAC2, YY1, CYP19A1, E2F6, MAP4K4

Column: 41417_2025_Article_980.nxml-Table_3-Control_of_cell_cycle
Genes (11): ERCC4, MRE11, MET, PRKDC, BORA, LIG4, ZC3H7A, MCM8, MLH1, MSH2, MCM9

Column: 41417_2025_Article_980.nxml-Table_3-DNA_repair_and_damage_response
Genes (17): LRP8, ERCC4, PKMYT1, LIG4, NDUFS8, YY1, MCM8, MCM9, MAP4K4, MRE11, SMS, BRCA2, COMTD1, HSD17B10, CALHM2, E2F6, PRKDC

Column: 41417_2025_Article_980.nxml-Table_3-Cell_surface_receptor_signaling_between_NK_cells_and_GBM
Genes (13): CCNC, BRCA2, TERT, KEAP1, USP21, HDAC2, SMPD1, ARIH2, YY1, CYP19A1, MET, MLH1, CHMP2A
